Paper: PMC12276289
Source: Rummagene, which extracts columns of genes from supplementary tables. Genes are given as human symbols even where the study used another organism, and not in the table's order.

Column: 41598_2025_7328_MOESM1_ESM.pdf-0-No
Genes (7): F2, F9, F8, F5, F7, F3, ATP5PF

Column: 41598_2025_7328_MOESM1_ESM.pdf-2-No
Genes (9): F3, F9, F11, F7, ATP5PF, F5, F10, F8, F2

Column: 41598_2025_7328_MOESM1_ESM.pdf-4-No; 41598_2025_7328_MOESM1_ESM.pdf-6-No
Genes (10): F11, F5, F2, F8, F12, F9, F10, ATP5PF, F3, F7
